Paper: PMC7845028
Source: Rummagene, which extracts columns of genes from supplementary tables. Genes are given as human symbols even where the study used another organism, and not in the table's order.

Column: 40246_2021_308_MOESM1_ESM.docx-0-Gene_symbol
Caption: Ten non-common DEGs in repeat II and repeat III for **1**  Additional file 1: Supplementary Table S1. Detailed %CV, Log2FC, and FDR values for the 10 non-common DEGs in KIRC
Genes (7): ANKRD22, CKMT2, DIRAS1, MCM10, NAT2, NUPR1, TPX2

Column: 40246_2021_Article_308.nxml--Gene_symbol
Caption: Ten non-common DEGs in repeat II and repeat III for **1**  Detailed %CV, Log2FC, and FDR values for the 10 non-common DEGs in BRCA%CVNIBSPSGCGDCTAPCDD1DPP6SLC16A3CDH23FOXJ1FGF10BMP5
Genes (10): APCDD1, BMP5, CDH23, DCT, DPP6, FGF10, FOXJ1, IBSP, SGCG, SLC16A3

Column: 40246_2021_308_MOESM2_ESM.docx-0-Gene_symbol
Caption: DCT, APCDD1, and DPP6 were identified as DEGs only in repeat III, while SLC16A3, CDH**2**  Additional file 2: Supplementary Table S2. Detailed %CV, Log2FC, and FDR values for the 10 non-common DEGs in LUAD
Genes (9): BCHE, CCN2, DPF1, GPC3, MEGF11, NXPH4, SYT1, TRIM58, VGLL3
